Source: Rummagene, which extracts columns of genes from supplementary tables. Genes are given as human symbols even where the study used another organism, and not in the table's order.

Genes (10): CCL3, CCL7, CD8A, CXCL10, CXCL11, CXCL6, IFNG, IL10, S100A12, TNFSF12
Column: 12888_2024_Article_6054.nxml-Table_3-Assay

Genes (77): ADA, ARTN, AXIN1, CCL11, CCL13, CCL19, CCL2, CCL20, CCL23, CCL25, CCL28, CCL3, CCL4, CCL7, CCL8, CD244, CD274, CD40, CD5, CD6, CD8A, CDCP1, CSF1, CST5, CX3CL1, CXCL1, CXCL10, CXCL11, CXCL5, CXCL6, CXCL8, CXCL9, DNER, FGF19, GDNF, HGF, IFNG, IL10, IL10RA, IL10RB, IL12B, IL13, IL17A, IL17C, IL18, IL2, IL20RA, IL2RB, IL33, IL4, IL5, IL6, IL7, KITLG, LIF, LIFR, LTA, MMP10, NGF, NRTN, NTF3, OSM, S100A12, SIRT2, SLAMF1, STAMBP, SULT1A1, TGFA, TNF, TNFRSF11B, TNFRSF9, TNFSF10, TNFSF11, TNFSF12, TNFSF14, TSLP, VEGFA
Column: 12888_2024_6054_MOESM2_ESM.xlsx-Sheet1-Assay

Paper: PMC11370234
